Paper: PMC9868701
Source: Rummagene, which extracts columns of genes from supplementary tables. Genes are given as human symbols even where the study used another organism, and not in the table's order.

Column: Table1.XLSX-Sheet1-Unnamed_0
Caption: Click here for additional data file
Genes (29): ATOH1, CFAP96, CPA4, DNASE1L1, ERFE, F2RL2, FBXO39, FZD3, HPCAL4, ICOS, INHBB, ITLN1, KIF7, KLHL26, MMP12, MYL6B, NPM3, PCBD1, PLEC, POLR2F, POU5F1B, PRRX2, PTPRU, RNF112, SERPINB7, SLCO1A2, TH, TMEM39B, ZDHHC1
